Paper: PMC9259286
Gene lists read by software from the paper's tables and supplementary files (Rummagene). Names were converted to human gene symbols, whatever the organism studied; row order is not kept.

Column: JO2022-3172099.nxml--Gene
Caption: (Figures 3(a) and 3(b)), and the risk genes and their coefficients are shown in **Table 1**  Risk genes and coefficients based on TCGA-LIHCSQSTM1FLT3HAT1PLK1MYCNKLF9HSP90AA1TARDBPTNFRSF21
Genes (9): FLT3, HAT1, HSP90AA1, KLF9, MYCN, PLK1, SQSTM1, TARDBP, TNFRSF21
